Paper: PMC5588124
Gene lists read by software from the paper's tables and supplementary files (Rummagene). Names were converted to human gene symbols, whatever the organism studied; row order is not kept.

Column: ol-14-03-2894.nxml--A_Genes_upregulated_in_AMSCs_relative_to_cancer_cells
Caption: association with human breast cancer (as defined by the CapitalBio Gene Ontology Database (www.capitalbio.com); **Table II**  Summary of 16 differentially expressed genes between AMSCs and cancer cells that have demonstrated an association with human breast cancerGene symbolRB1PTENADRB2CDKN2ACLCA2SOD2NFKBIAMMP12ITGB3IL1BB, Genes downregulated in AMSCs relative to cancer cellsERBB2HRASMYCGHRH19ADAMTSL1
Genes (15): ADAMTSL1 PTEN IL1B GHR MMP12 RB1 CDKN2A CLCA2 ITGB3 HRAS MYC ADRB2 NFKBIA ERBB2 SOD2
